Paper: PMC7976561
Source: Rummagene, which extracts columns of genes from supplementary tables. Genes are given as human symbols even where the study used another organism, and not in the table's order.

Column: ijmsv18p1554.nxml--Genes
Caption: in a drug-gene interaction analysis, and obtained an initial list of 26 drugs (Table **5**)  Details of the 26 drugs that potentially target 11 of the 13 core genesVEGFAIGF1EGFFN1SERPINE1KNG1THBS1VWFTGFB1TGFB2TGFB1, TGFB2, TGFB3
Genes (10): TGFB1 TGFB2 VEGFA FN1 IGF1 THBS1 VWF EGF KNG1 SERPINE1
